Paper: PMC10987807
Source: Rummagene, which extracts columns of genes from supplementary tables. Genes are given as human symbols even where the study used another organism, and not in the table's order.

Column: Data_Sheet_1.CSV--Gene
Genes (191): NTRK3, POU5F1, PALB2, WWTR1, IL21R, NUP98, ETNK1, TRRAP, DDX10, RAF1, A1CF, KEAP1, CEP89, BCL2, TFPT, MACC1, FAS, KIF5B, MAP2K2, PTPRB, FANCD2, MGMT, TLX3, RPN1, LRIG3, GOPC, REL, PAX8, MAP3K13, MLLT10, TP63, HMGA1, NF2, CDKN1B, SF3B1, FAT1, THRAP3, DDX6, CRLF2, FANCF, DNMT3A, RFWD3, POLD1, ETV4, PMS1, WDCP, TLX1, RGS7, ACKR3, AFDN, ATR, POLQ, APC, SS18L1, HEY1, HSP90AA1, SFPQ, BCL7A, FAT3, PATZ1, BIRC3, MTOR, FLCN, HMGA2, BRCA1, FGFR3, NUTM1, ARNT, CBLB, VAV1, FOXP1, PML, ALK, ERCC5, IL2, CCNB1IP1, JUN, MUC4, KNSTRN, PTPRT, CNOT3, POT1, RAC1, CCND1, SUZ12, CUX1, BRD3, TFRC, EGFR, EP300, EBF1, MYH11, JAK2, PREX2, BCL9L, PRKAR1A, RSPO2, TGFBR2, SIX2, ZNF429, KLK2, WT1, MYOD1, CCDC6, XPA, GLI1, PLCG1, FAM135B, SS18, NCOR2, NUMA1, TET1, ZCCHC8, USP8, ARHGEF12, FANCC, SMARCD1, CCND3, SMARCE1, FOXR1, YWHAE, NOTCH1, LCK, SLC45A3, JAZF1, AXIN2, MLH1, SPOP, KAT7, FEV, FGFR4, ZNF331, SALL4, GSK3B, HLA-A, SDC4, PRF1, TERT, SET, TRIM27, DGCR8, SPEN, PRRX1, SUB1, COL1A1, RET, FGFR2, ERCC2, MLLT3, PRKACA, HOOK3, ISX, FOXL2, ETV6, MN1, TPM3, SRC, RB1, BCL9, FIP1L1, ZNRF3, KMT2C, NSD1, HGF, MPL, RARA, FBXW7, DNM2, HNF1A, CTNNB1, ERCC4, TRIP11, KNL1, LMNA, MYCL, NOTCH2, CHST11, CDH10, CACNA1D, SDHA, CEP43, PDCD1LG2, ABL1, MYCN, TFEB, PDGFB, ALDH2, LASP1, AFF3, CANT1, TENT5C
